Gene lists read by software from the paper's tables and supplementary files (Rummagene). Names were converted to human gene symbols, whatever the organism studied; row order is not kept.

Genes (11): CYP2E1 GAPDH GCLC GSTA2 HMOX1 NQO1 SULT1A1 SULT2A1 UGT1A1 UGT1A6 UGT1A9
Column: bsr-39-bsr20190697.nxml--Target_gene
Caption: s and 72°C for 30 s. The PCR primers were used as shown in **Table 1**  Primers used for qPCRNrf2HO-1NQO1GCLCGSTA2UGT1A1UGT1A6UGT1A9SULT1A1SULT2A1CYP2E1GAPDH

Paper: PMC6684950
